Paper: PMC3096625
Source: Rummagene, which extracts columns of genes from supplementary tables. Genes are given as human symbols even where the study used another organism, and not in the table's order.

Column: pone.0019423.s008.doc-0-Sample_characteristics_used_for_validation_experiments
Caption: recovery were provided in the Supporting Information Text S1, Figures S1, S2, S3 and **Tables S4**  Experimental design for method validation of liver lipidomics profiling.(DOC)  Click here for additional data file
Genes (6): C2, C3, C4A, C5, C6, C7
